Paper: PMC7884824
Gene lists read by software from the paper's tables and supplementary files (Rummagene). Names were converted to human gene symbols, whatever the organism studied; row order is not kept.

Column: table2.xlsx-Sheet1-Unnamed_6
Caption: Click here for additional data file
Genes (213): EPOR, GSTO1, PRKCB, MAPK1, GSTA5, DRD2, GABRG1, PIK3R2, NQO2, GABRD, MED1, IARS1, GLRX2, NQO1, TOP2B, AKR1B1, CYP19A1, BCAT1, PPARA, DRD3, GSTM3, GSTP1, CA12, KANSL3, AURKB, SULT2B1, ESRRB, GSTZ1, SYK, DRD5, SLC6A3, GATM, TAT, GRIN2C, ADH5, CA1, CTRB1, DRD1, MBL2, GSTT1, GABRG2, PGR, NR3C2, GABRB1, SLC6A2, SOAT1, GSTM2, OTC, CEBPB, ADRA2B, TOP2A, DHFR2, ABO, CA14, GSR, LCN2, YARS2, YARS1, GABRA3, PDE4A, GABRE, PTK2B, CA2, MGST3, RUVBL2, ADRB2, GLRX, GABRA5, ADRB3, ESRRA, TXNDC12, CDK6, ESR1, CA5A, HSD17B1, UGT3A1, GSTO2, SOAT2, GPX8, GRIN3B, PPARG, HTR3A, PRSS1, EIF3F, TH, SLC18A2, DDC, GSTM5, NR1I3, GABRA2, IARS2, VDR, HAGH, NCOA2, RXRA, PIM1, HPGDS, GGT1, AKR1C1, SLC18A1, SHBG, GABRP, GSTA2, ADRA2C, RORA, PRKACA, PIK3R1, PIK3CG, TPR, GSTA4, AKR1C2, PRKCA, LTC4S, SOD2, ADRA1B, CYP3A4, AKR1C3, ADRA1D, MTTP, IYD, SLC6A4, AR, CBR1, JAK1, ADRB1, GSTA1, HIBCH, GPX6, GSTA3, STK17B, GRIN3A, MGST2, HSP90AA1, ATP5F1C, ALB, CA5B, GLO1, ADRA2A, ACADSB, SIGMAR1, GPX5, DAO, ESD, GABRA4, ALDH2, HSPA2, GPX4, GRIN1, GPX2, CYP27B1, CLEC4E, CA3, GPX1, SF3B3, NR1I2, ATP5F1A, GSTM1, DBH, GABRB3, MMP9, DRD4, CA4, CA7, NCOA1, GRIN2D, GPX3, GABRA1, MIF, CSNK2B, NPPB, GSTK1, GSTM4, TNF, GPER1, ESR2, CA6, COMT, ADRA1A, CA9, HTR7, GABRQ, AKT1, PIK3R3, BCAT2, MGST1, PKIA, SQLE, SULT2A1, APOH, CSNK2A1, SOD1, GABRA6, LSS, GABRB2, GABRG3, TYR, GSS, AHR, HOXA10, UBA1, ACTB, HTR3B, GRIN2B, PAH, DNMT1, VKORC1, CYP1B1, CRYZ, GRIN2A, ATP5F1B, GPX7, HTR1A, HCK

Column: table4.xlsx-Sheet1-Table_S4_Interaction_data_among_MCXZ_putative_targets_and_DM-related_genes
Caption: Click here for additional data file
Genes (378): LEMD3, RFX6, CP, BCAT1, GSTP1, GNAS, LSS, COL6A1, IAPP, GSTM3, POLD1, CALCRL, ALDH2, NCOA2, PTK2B, GRIN2D, AURKB, NSMCE2, HAMP, AKR1B1, IRS1, WFS1, POLG2, GPR101, COMT, GSTO2, MT-CO2, SLC25A4, CPA1, CA3, GABRA3, SHC1, CELA1, GPER1, MGST3, GSTM5, INS, GRIN2C, BBS1, GPIHBP1, AGPAT2, DNAJC3, ADRB2, ADRA2A, ATP5F1C, VIPR2, IER3IP1, GABRB2, PLIN1, ACTB, PDPK1, HSP90AA1, JAK1, CA1, SH3RF1, CTLA4, MBL2, GAD2, MED1, GYS1, PRKCA, SLC18A1, AKT2, DDC, PDE4D, DNMT1, GABRA5, PPARG, CA14, NPPB, ADRA2C, ELN, FFAR1, RUVBL2, GJA1, IL2RA, CBLB, TPR, ESRRA, PROK2, AHR, TAT, SOAT1, SOD2, SLC2A1, ATP5F1A, PRKAR1A, NOP10, CDK6, PNPLA2, SLC30A8, IARS1, MT-CYB, AKR1C3, BSCL2, GJB3, ADRB1, DRD3, SLC29A3, SOAT2, SUMO4, GPX3, FOXP3, MMP9, CA4, PAH, PALB2, SLC2A2, MT-ND1, YARS2, LEP, ARMC5, APOA5, GPX5, CTC1, SYK, SDCCAG8, CTRB1, CDKN2A, TAP1, LTC4S, GLRX, GABRQ, RXRA, GABRG1, FOS, HFE, PDX1, SMAD4, GLO1, HPGDS, GABRB3, GPX1, EIF3F, ATP2A2, PRKCB, PEA15, ESD, HTR3A, GABRA1, GRIN2B, TINF2, KHK, MGST1, DKC1, NR3C2, GPX7, HK2, ESR2, CYP19A1, CA2, LMF1, FFAR2, HNF1A, CFLAR, GRIN1, GABRA4, INSR, PRKACA, SLC6A2, CA6, ACE2, ACADSB, CSNK2B, POLG, GCGR, PTGIR, PACS1, PIK3CG, DRD1, HJV, MAFA, HTR1A, CRYZ, GPX2, BRCA2, AR, IP6K1, GATA6, CTRC, GSS, PLAGL1, EIF2AK3, ZBTB20, IGF1, MTTP, GABRD, SARS2, PIK3R1, CISD2, UBR1, MT-ND6, GATA3, AKR1C2, PLA2G4A, HMGA2, ITGA4, UNC13B, VKORC1, NCOA1, GABRA6, KDSR, TOP2A, ADRA1B, POLR3G, BBS4, MGST2, AIRE, GABRG2, NQO1, SLC6A4, AKT1, CAVIN1, WRAP53, WRN, ATM, CDH23, SIGMAR1, GSTA4, PTPN1, CA9, HAGH, PPP1R3A, PTF1A, NHP2, HLA-DQA1, PARN, NEUROD1, PTPN22, PEX6, ADRA2B, GSTA2, PGR, GSTM1, ALB, TH, DCAF17, IL6, PBX1, ESR1, EIF2S3, ABCC8, TP53, GPX8, DPP4, SLC19A2, APOE, GPR39, PRSS1, GPD2, ESRRB, EPOR, GABRG3, KCNJ11, UTP25, CYP3A4, SLC18A2, SLC6A3, HBA1, MAPK1, AKR1C1, PALLD, MGAM, AIP, CAPN10, ACTG2, ADRB3, BRCA1, STAT1, GSTA1, GABRA2, GLRX2, DRD5, PDE11A, PON1, KRAS, GRIN2A, TCF7L2, BCAT2, PAX4, STAT3, NR1I2, YARS1, LHX1, ENPP1, GABRB1, USP8, NQO2, GALR2, HSPA2, PPARA, GPX4, ZFP57, GSTM2, MKKS, GABRP, SPINK1, GSR, ADRA1D, PAX6, DHX36, HSD17B1, HMGA1, CA5B, LIPE, GPX6, DHFR2, GATM, MT-CO1, LCN2, GGT1, DBH, NR1I3, ADRA1A, HCK, PIM1, TYR, CBR1, DRD2, UBA1, VDR, PIK3R3, GSTK1, CAV1, LMNA, HNF1B, GSTA5, CDKAL1, HIBCH, ACE, HBB, IARS2, HOXA10, MTNR1B, RTEL1, HTR7, ADH5, HLA-DRB1, PKIA, CEBPB, TXNDC12, XRCC4, HLA-DQB1, PDE4A, IGF1R, HNF4A, GJB4, ADIPOQ, PTGS1, NDP, CNBP, CYP1B1, RRAD, HTR3B, UCP3, PYY, TNF, SHBG, SLC2A4, CSNK2A1, LIPC, CASR, GABRE, ATP5F1B, SF3B3, GRIN3A, MLXIPL, TERT, GLIS3, PLTP, GSTO1, RETN, PDK2, TOP2B, FXN, GSTM4, SOD1, IL1RN

Column: table4.xlsx-Sheet1-Unnamed_1
Caption: Click here for additional data file
Genes (371): LRP6, GABRE, ADIPOQ, GPD2, JAK1, GRIN2D, HBA1, MT-CO2, CASR, NPPB, AR, HIBCH, RTEL1, CA5A, AKR1C1, AHR, RRM2B, SOAT1, PAX4, MMP9, GSTA3, IRS1, MGAM, ESRRA, RXRA, PTK2B, GABRG1, POLD1, PDPK1, PRKCB, MBL2, CISD2, GJA1, EIF2S3, HSP90AA1, MT-CO1, DHFR2, MGST1, GJB4, PLIN1, MIF, SHBG, ZFYVE26, ITGA4, GRIN3A, GSTM2, SLC2A1, WFS1, GAD2, STAT1, PDE11A, PEA15, GABRQ, GSTA2, GABRB2, EIF3F, HK2, PIK3R2, NOP10, POLG, WRN, IER3IP1, ADRA2C, FOXP3, KCNJ11, AURKB, SLC25A4, TYR, UCP3, GABRA2, MT-ND6, GPX3, PPARG, VIPR2, SLC6A3, UNC13B, SLC2A4, GRIN3B, DRD4, UBA1, CTLA4, PTGS1, STAT3, GSTM1, AKT2, GYS1, LSS, HBB, PLA2G4A, SLC19A2, ACTB, AGPAT2, GPX5, AIRE, KHK, RORA, CDK6, PON1, MT-ND1, MTTP, GLRX2, CYP3A4, NQO1, PLTP, GRIN2C, CRYZ, TAT, NR1I3, PPP1R3A, GRIN1, HPGDS, IARS2, CYP1B1, DNMT1, DHX36, SOD2, GPX8, TNF, CTRC, PARN, ABCC8, CSNK2A1, GSTK1, SOD1, POLG2, INS, GSR, INSR, GLIS3, SLC18A2, GPR39, ATP2A2, GSTO2, KRAS, ADRB3, BLK, TCF7L2, CELA1, LMNA, PIM1, SOAT2, DBH, TP53, SIGMAR1, HJV, PDK2, NR1I2, NHP2, PIK3R3, DNAJC3, GATA3, CTRB1, CTC1, UBR1, SQLE, CEBPB, GABRA5, SF3B3, DRD2, ESD, HLA-DQA1, HSPA2, LCN2, GJB3, NSMCE2, SLC2A2, IL1RN, ADRA1D, GSTA5, ATP5F1A, BRCA2, DRD5, PDX1, HNF1A, USB1, YARS1, GABRP, GPX6, LMF1, GABRA1, PRKAR1A, PALLD, WRAP53, GABRD, CA3, APOE, NR3C2, SULT2B1, EIF2AK3, SUMO4, DPP4, GABRB1, DRD3, ELMO2, GSTM3, BBS1, HTR7, GRIN2A, DAO, CA2, RFX6, HSD17B1, MED1, CA12, SYK, ACTG2, MLXIPL, ELN, AFM, CLEC4E, GNAS, ADRB1, RETN, PIK3R1, AIP, IL6, GATA6, SLC6A4, CA1, GSTZ1, CYP19A1, IGF1R, PROK2, TH, NCOA2, VDR, SLC18A1, PAX6, TOP2B, PALB2, BRCA1, CA9, CSNK2B, CAVIN1, CYP27B1, SLC6A2, HMGA2, COL6A1, ESR1, PDE8B, PTF1A, HLA-DRB1, AKR1B1, GPX7, NCOA1, TTPA, PLAGL1, PDE4D, GSTM4, SULT2A1, FXN, HNF4A, CDKAL1, GCGR, MTNR1B, GLO1, YARS2, CPA1, BSCL2, PTGIR, PEX1, CP, DRD1, MT-CYB, HTR3A, IL2RA, GGT1, PTPN22, PPARA, ESR2, GLRX, MAFA, ADRB2, TAP1, SMAD4, LTC4S, FOXC2, IAPP, NEUROD1, GSTA1, PDE4A, PGR, EPOR, ADH5, GSS, TERT, CDKN2A, LEP, SLC30A8, ADRA1B, HMGA1, CFLAR, SPINK1, ADRA2A, ALDH2, HTR3B, FFAR1, AKR1C3, AKT1, BBS4, GPR101, ATM, CBR1, IGF1, ADRA1A, GPX1, GABRG2, MGST3, LIPC, NQO2, FOS, GABRB3, GSTM5, ACE, GABRA4, HTR1A, HOXA10, COMT, LIPE, CFTR, SHC1, CAV1, GSTO1, APOH, PIK3CG, LEMD3, GSTA4, ALB, ACADSB, DKC1, OTC, GATM, BCAT2, TXNDC12, GCK, TPR, HFE, APOA5, GALR2, SH3RF1, RRAD, PBX1, AKR1C2, IARS1, GSTP1, DDC, USP8, PYY, GPX4, UGT3A1, PACS1, PRSS1, PRKCA, CAPN10, GPER1, CBLB, PRKACA, PNPLA2, ENPP1, TINF2, HLA-DQB1, CA4, TOP2A, ATP5F1C, MKKS, MAPK1, PTPN1, GPX2, GABRA6, GABRA3, ATP5F1B

Column: table5.xlsx-Sheet1-Table_S5_Direct_interactions_among_hub_nodes_in_the_MCXZ_putative_target-DM-related_gene_network
Caption: Click here for additional data file
Genes (73): NQO1, HPGDS, PRKCA, GPX1, GSTM4, LIPE, ALB, NCOA1, ADRB2, GSR, FOXP3, ATM, TNF, AKT2, TH, GNAS, GSTM2, ACE, PPARG, GAD2, MMP9, SLC6A4, IGF1, AR, SLC2A2, CYP1B1, IL6, INS, GGT1, GSTP1, KRAS, GPX7, INSR, ACTB, HSP90AA1, STAT1, DRD2, HNF4A, FOS, CTLA4, PRKACA, AKT1, CYP3A4, SOD2, TP53, PIK3R1, ESR1, BRCA1, GSTA2, GSTM3, SLC2A4, PGR, GSTO1, ADIPOQ, GSTM1, APOE, SMAD4, GSTA1, GSTA4, CAV1, COMT, GRIN2A, HTR1A, GRIN2B, PPARA, IRS1, MGST1, SOD1, STAT3, IGF1R, DRD1, LEP, CDKN2A

Column: table5.xlsx-Sheet1-Unnamed_1
Caption: Click here for additional data file
Genes (76): NCOA1, SMAD4, PRKACA, FOXP3, MMP9, LIPE, CTLA4, IGF1R, HPGDS, GSTA2, GSTA1, GSR, SOD2, IL6, TH, MAPK1, DRD2, GRIN2A, STAT1, PPARG, GSTO1, GSTM4, TP53, INS, PPARA, APOE, ACE, HTR1A, DRD1, INSR, GPX1, SLC6A4, SLC2A2, GPX7, COMT, IRS1, SOD1, MGST1, CDKN2A, HNF4A, GSTP1, STAT3, PRKCA, GSTM2, FOS, AHR, PGR, BRCA1, GCK, KRAS, GAD2, CYP3A4, CFTR, PIK3R1, GSS, SLC2A4, ACTB, AKT1, GNAS, GSTA4, LEP, ADIPOQ, IGF1, ADRB2, AR, ATM, GSTM1, CAV1, NQO1, GGT1, ALB, TNF, HSP90AA1, GSTM3, ESR1, AKT2

Column: table3.xlsx-Sheet1-Table_S3_List_of_known_DM-related_genets_obtained_from_TCMIP_V2_0_databases
Caption: Click here for additional data file
Genes (209): PRKCB, INS, IGF1R, CNBP, BBS1, CAV1, PTGIR, SARS2, TNF, MAFA, IER3IP1, CAVIN1, WFS1, RETN, ATM, MT-ND1, FXN, PIK3R1, PROK2, HNF4A, SHC1, ZBTB20, IL2RA, PTPN1, GJB4, NOP10, GCGR, PAX6, PALB2, ELN, HMGA2, APOA5, PDX1, BLK, STAT3, IAPP, RFX6, MT-ND5, GPR39, HLA-DRB1, FFAR2, PEA15, PALLD, VIPR2, GCK, HBB, HMGA1, WRAP53, PEX6, BRCA2, SLC2A4, UNC13B, PON1, PDE11A, PTPN22, PYY, IL1RN, LHX1, LEP, MTNR1B, LEMD3, AIP, GATA3, EIF2S3, INSR, MT-ND6, BRCA1, SUMO4, KHK, STAT1, SLC2A1, PNPLA2, CDKN2A, POLD1, ADRB3, CPA1, WRN, PLA2G4A, CTRC, MT-CO3, PDK2, FOXP3, XRCC4, CTC1, ZFYVE26, DCAF17, CAPN10, PPP1R3A, NDP, FOS, CTLA4, EIF2AK3, LMNA, SLC29A3, GPR101, SLC30A8, PLIN1, DNAJC3, ACE2, CFLAR, LIPC, HBA1, CDKAL1, GATM, SLC19A2, SLC2A2, ZFP57, PRKACA, HLA-DQB1, PBX1, UCP3, MT-CO1, PEX1, MBL2, HJV, GLIS3, SMAD4, AIRE, GATA6, TWNK, ATP2A2, GPD2, PRSS2, ACE, PDPK1, PDE4D, HNF1A, SDCCAG8, KDSR, CFTR, ELMO2, LMF1, CASR, PLAGL1, PARN, GNAS, POLG, CBLB, NSMCE2, BBS4, TCF7L2, GALR2, UBR1, PTF1A, RTEL1, TAP1, DPP4, FOXC2, NEUROD1, PPARG, DKC1, ITGA4, GJB3, TINF2, PAX4, PDE8B, POLG2, SLC25A4, CISD2, ESRRA, ARMC5, LIPE, GPIHBP1, PRSS1, HLA-DQA1, RRM2B, FFAR1, CTNS, POC1A, GJA1, PRKAR1A, LRP6, TP53, USP8, MT-CYB, AGPAT2, HFE, RRAD, KRAS, IRS1, TERT, HNF1B, CP, COL6A1, CALCRL, USB1, APOE, ADIPOQ, IGF1, MLXIPL, IL6, IP6K1, HK2, AKT2, KCNJ11, NHP2, ENPP1, MKKS, MGAM, TTPA, SPINK1, GYS1, CDH23, ABCC8, HAMP, GAD2, PLTP, BSCL2, MT-CO2

Column: table6.xlsx-Sheet1-Table_S6_Detailed_information_of_44_candidate_MCXZ_targets_in_the_treatment_of_DM_and_their_topological_parameter_values
Caption: Click here for additional data file
Genes (44): GRIN2B, TH, GPX1, DRD2, ALB, TNF, NQO1, GSR, GSTM1, GSTM2, MAPK1, PRKACA, PGR, GSTA1, ESR1, GSTA4, PRKCA, GRIN2A, ADRB2, CYP3A4, SOD2, GPX7, ACTB, AR, GSTM4, NCOA1, GSTM3, MMP9, SOD1, GSTP1, PPARA, PIK3R1, GGT1, PPARG, HPGDS, AHR, CYP1B1, HTR1A, DRD1, HSP90AA1, MGST1, AKT1, COMT, SLC6A4
